Paper: PMC3832776 (part 2 of 2)
Gene lists read by software from the paper's tables and supplementary files (Rummagene). Names were converted to human gene symbols, whatever the organism studied; row order is not kept.

Column: 10549_2013_2743_MOESM2_ESM.xlsx-Luminal_B_and_mL-Unnamed_5
Caption: Supplementary material 2 (XLSX 1179 kb)
Genes (1048): GABRB1, FBXL7, RAB18, FEZ1, SLC44A2, ST6GALNAC1, FERMT3, ASB3, INPP5J, MST1, PIGQ, COCH, MS4A4A, DGKZ, SLC39A9, SAA4, GADD45G, COX5A, BMPR2, SLC22A5, SLC35A3, SCG5, ESM1, SF3A3, NEU4, CSRP2, BTK, BCL11A, PPM1J, GDA, ZDHHC18, VKORC1, BAAT, ABAT, FAF1, ANP32A, SPINT1, PPP1R14A, PMEL, HEPH, KRT6A, MUTYH, STAG3, TM9SF3, DEDD, KDM2A, CX3CR1, FAP, F2, ADTRP, SOX10, HNRNPA1, FABP5, MBNL1, SALL4, SGK1, CPS1, ZSCAN16, TPST1, ARHGAP9, ARFIP1, ATP5PF, AFP, PANK2, LDB2, GPD2, TOX, TRPM4, ZRANB2, SEC61G, LY96, PROS1, LSR, GPNMB, POLR2F, JUP, FAHD2A, LIN28A, MAK16, CAB39L, FOXF1, NID2, PFN1, ENPP5, POPDC3, STAM2, ACSM3, RGL4, AKAP7, HBZ, ADIRF, CLEC2D, PDCD7, FAM78A, SERPINA11, QPCT, CD70, AHSG, ADGRE1, CCN5, PPL, BTN3A2, YBX1, INA, LZTS1, GFPT2, THY1, MAL, DUSP9, CALU, ELL3, FGB, PFKFB4, HID1, RALGDS, PCOLCE2, TRIT1, PDPN, TTC39A, ACYP1, MYO6, ACP1, ILDR1, CERS6, ACO1, NEBL, TYR, CPN1, CAPRIN2, C4BPB, PTH1R, CD52, RBP4, TNFRSF17, ZBED3, MPP1, CD3G, TAGLN, PRRG4, IRF6, RALGPS2, FGL1, TC2N, PLOD1, IL7R, PIP4K2C, EPN3, PDE3A, LIMK1, KANK2, DDX3Y, C3, SCAMP1, NR2F1, SLC37A2, KRT5, SYNC, WARS1, MMP1, USP48, RFC1, BCAM, CHMP4C, CPNE7, CSAG1, ZAP70, ITGA4, TRAF3IP3, KLK1, MMD, SH3KBP1, RNF146, CDH13, MAPK4, PGM1, LENG1, CNNM4, HTRA3, PSAT1, ABCG5, AJAP1, NID1, IGLL1, APBB1IP, TNFRSF11B, PHF2, NARF, CDS1, CTHRC1, RGL2, PPP1R13B, PHACTR1, SLC38A1, ANKK1, ENPP4, ARHGAP18, TTR, EGLN1, RTN4RL1, ENG, C5, SMOC1, GAL, GGPS1, PLP1, GINS4, VSNL1, HAMP, NXF3, P3H2, GSDME, NES, ITIH2, ABCC8, PDCD4, ADAM23, C1S, CDK6, COL4A2, IGFBP7, ARID3A, SLF1, PTX3, S100A2, ITGA11, TP53I11, HPR, SAMSN1, TOX2, AP1M2, UBAC1, A2M, RPL10A, LOX, FBXO3, MAP1A, TUBB6, PLAC8, HOXA4, VCAM1, ASGR2, NEXN, NRN1, INHBB, GYPC, SLC43A3, PROM2, SERPINF1, CD1B, IPPK, TMEM54, DZIP1, KCTD12, DLK1, MARVELD2, COL17A1, ADAT2, NRDC, TLE4, P2RX7, PRSS2, MSH5, IFI44, CHD1L, PSD4, PDE4DIP, MFAP2, DNTT, PIKFYVE, DAAM1, PIM1, COL1A2, SNCA, NECTIN4, RPS4Y1, MRPS22, ELMO3, ATF7, IRX3, GPX2, ETV4, PGC, COL1A1, MCCC2, FST, ZEB2, SNRPG, RGL1, APOC3, ENO3, G6PC1, FLI1, LEAP2, IRX5, ADD2, ASB2, LAT, CDH2, ASGR1, FBN1, CALD1, ATM, DPPA4, MFSD12, HAS2, APOB, APOE, FMNL2, PGAM1, C4BPA, FOXA2, PVALB, BMP6, COL15A1, MAPK13, ZNF207, ARHGAP32, F5, MAP1B, ARPC1B, DCT, SLC35E4, CORO1A, HEMGN, ERBB3, RERG, CAV1, NPTX1, PRKD3, APOA1, CNTNAP1, CTNNAL1, SERPINA7, HBQ1, PLS1, SLC26A11, RNF103, COL6A1, EIF1AY, DUT, TAFA5, PTAR1, SNAI2, RFTN1, SLC16A1, SIX6, BCAT1, NFE2L3, PALM2AKAP2, TF, PPP2R3C, AP1G1, KIAA0232, ACSL4, HBD, HIP1R, FXYD5, CASP1, EFHD1, APOC2, HOOK1, DERL3, ARHGAP8, ATP6V1E1, MAGEA2, BMP2, KDM5D, P2RY8, HTRA1, SPTA1, SACS, RHOBTB3, EDARADD, MCM4, PARP16, SMARCA1, SPOCK2, LRMDA, WRN, ZNRF2, PRDX6, KLK11, ZFAT, PLTP, RGS2, EML4, FTL, NR0B2, PPFIA4, OSTM1, SERPINE2, NREP, COTL1, EFEMP2, ITPKA, PKP3, TGFBI, FYN, HYAL1, AP2B1, CD53, TIMP3, UBE2B, FOXF2, WFDC1, MCM7, CLMN, SERPINC1, STK16, PLCXD1, RCN2, ARL6IP6, DEGS2, MAGEC1, THUMPD3, EPS8L1, FHL1, TLE3, DDR1, CD247, TNPO1, CACNA2D4, HOMER2, PLEKHA6, FOXC1, MAL2, RALGPS1, APOC1, IGF2, CES1, BSPRY, CDIP1, CRB3, DNMT3B, E2F7, AQP10, RAB5B, OCA2, PRSS8, ZNF589, PEG10, EXOSC8, SMC6, MEIS2, ERBB2, VEZT, SPANXA2, SLC38A5, P2RY2, PDIA6, LIPC, BIVM, SPDEF, COLGALT2, KCTD20, DKK3, SLC37A1, ITIH3, APOH, POU5F1, MFAP4, RAB14, LETMD1, JAM3, GMNN, FAM110A, TMEM132A, PER2, PRLR, UGT2B10, HBE1, IGFBP1, WWP1, CTBP2, BAIAP2, CD38, ADA, EIF3F, PCOLCE, ALDOC, SLC12A3, CPSF4, MAP4K4, RPA2, KIZ, RAB25, TESK2, ORM1, CD28, TLCD3A, NR1H4, PDK1, SMO, LPXN, EXPH5, COL9A3, RDX, NANOG, NFE2, GDF3, IGFBP3, CLDN23, LPAR2, IGFBP6, POC1B, ACAA2, MIA, CTSG, ANXA6, CACNB3, TARBP1, MX2, MFNG, MAPT, ZIC3, LMO2, WWC1, UROD, ARAP3, KLRK1, FKBP7, TRIM63, MAF, ETAA1, POSTN, NUP155, SRPX, ASH1L, SPINT2, GABRE, DPYSL3, FLNC, ORM2, PDGFB, LCK, SPON2, LRRC17, HPD, BIK, WDR36, CDC16, SH2D1A, SLC2A3, MAD2L2, FOXL2, WFS1, TAMALIN, NUCLEOLIN, XBP1, ZCCHC24, TRPA1, TPM2, PHC1, PEX11G, MAGEC2, IGSF10, LDHB, RPL29, BCOR, CRIPTO, ELAPOR1, DHRS2, CA9, RARRES2, IL21R, TMEM254, SNAI1, ACOT4, LRRC15, CPEB1, STXBP6, PLA2G4A, ZC3HC1, RHOH, ITGB2, PTK2, SNRPA, ARFGEF3, RNF135, HPS3, PCSK1, MLANA, GPX7, TSPAN13, TSPAN7, PPDPFL, CTDSP2, BRF1, MYCBP2, ANGPTL2, HSPA1A, FXN, PARVB, TIMP4, ZNF48, UTP6, KIF16B, CMTM4, PCYT1A, ALAS2, ALDH1A1, ZNF32, NECTIN2, SLCO3A1, HCLS1, TMPRSS2, STK3, PLA2G12B, CASP9, COL4A1, SSR3, CP, CRLF1, APOA2, UGT2B7, ICE1, NAT1, AKR1B1, PGK1, CA14, ATG4C, FOXA1, SEPTIN7, CHST2, ONECUT1, LGALS2, RASIP1, IFFO1, RHAG, TNFRSF1B, PODXL, FBXL12, VIL1, GAPDH, RAB40C, S100A4, TRO, AIF1, ZBTB2, NME3, MRPS6, RNASE6, LTBP1, LAD1, ORAI2, STRADB, LAPTM5, UCHL1, MYO5C, PROC, PASD1, DDAH1, RCBTB2, RFT1, CD33, RAC2, MARVELD3, SPANXC, CCDC88A, INHBA, MCFD2, SCG2, CSPG4, SCYL3, BAHD1, ETV5, FAM177A1, TFPI2, KLF14, ECM1, PAOX, RAB5C, KLRC1, GART, LAT2, SCGB3A2, ARSD, TUSC1, GRHL2, NCKAP1L, SNX5, GLIPR2, LTBP4, GPR137B, SERPINE1, FSTL1, CNRIP1, TCF4, LOXL2, KLF1, ARHGEF26, AKR1C1, LOXL3, KYAT1, PMEPA1, RIOK1, MAP7, F2R, CHST6, SDHAF3, LAMA4, LTA4H, CD8B, PRKCB, EPO, IFI16, REEP5, FCGR2A, SLC13A5, RIN1, PRSS21, SLBP, LBR, FAM162A, PDGFRA, ULK2, CPB2, NUP214, SERTAD3, PPAT, CELF2, IGF2BP1, SPAG4, ADCY6, NLGN2, A1CF, VRTN, CLDN8, LARGE1, MITF, IRF4, TRPV2, ATP5F1D, ZMYND11, P3H3, KLRC3, CTSC, OVOL2, PCSK9, PPARGC1A, BEX1, CD69, MCM8, DUSP15, TSPAN9, ETS1, TWIST2, BCL11B, AGMAT, CGN, FBN2, LYRM4, LAMB1, LIMK2, VAV1, ELMO2, AKR1C3, GALNT3, THBS2, GFI1, CD3D, ARRDC1, SACK1A, GALNT6, ODC1, TMEM167B, HP, TNFRSF8, CTH, P3H1, LY86, CLMP, LYZ, OR51B5, GSTO1, UPP1, COLEC12, ATP8B1, SLAIN2, NKD1, ANXA8, YPEL4, BLK, ABCA3, AVPI1, REEP3, FABP1, HOXA13, COL6A2, VAV3, DCBLD2, HOXB9, COL8A1, ACADM, GCH1, ST14, PIM2, LIN7C, LOXL1, FYB1, APP, FGG, STAR, F10, CCDC8, TEAD3, PPIB, RAB27B, FRG1, HMGA2, AP1M1, NT5E, DARS1, FKBP11, RHCE, NASP, SH2D2A, SAP18, PABPN1, HBG1, S100A1, GBE1, NINJ2, CLDN4, FTCD, GPI, ARHGEF5, MAGED4, ALB, COL5A1, DCN, NEFH, CACFD1, PIK3C2B, RASGRP2, TMED9, TNFSF14, CSTB, DVL2, CLDN7, AGPS, MYO5B, F11R, POU2AF1, OSBPL2, TOB1, ZNF350, MYRF, SPRY2, TNC, FXYD2, GADD45GIP1, TERT, PLEKHF2, S100B, RUNDC1, CCR1, SLC25A37, NHSL3, AGT, HAVCR2, HHEX, MPP7, HBA1, KLRC4, MAGI3, ERAP2, CYP2B6, IGF2BP2, SGPL1, AEBP1, TEAD2, FN1, KLHL6, ATP6V0E1, ACTG2, FAM241B, DUSP22, KRT19, CGA, FBXW11, PPP2R5A, HEY1, CCDC6, CDH11, DPYSL4, SERBP1, LAMA1, PRSS22, AXIN2, SFRP1, CYTIP, NPTX2, IGSF9, TCF7, TGFB3, PPM1A, CYB5A, TFB1M, GPC3, RGS20, PANK3, STARD10, BCAS4, GAS2, GTF2H5, CPA4, ADH4, ARID3B, NDN, TRPS1, SERPIND1, SHPRH, FGF2, TCF15, MCAM, ACRBP, VEGFC, MRTO4, PAH, SNRPB, ARHGEF16, PDE2A, C1R, PRODH2, LYL1, CD96, CD200, PELO, TDRD9, CCND2, WNT5B, KCNQ2, RBM12, AP1S2, RAB33A, LAMC1, CYBB, SFRP2, SKP2, SPCS1, BORCS7, AMBP, ST3GAL6, HSD17B11, TM4SF5, VCAN, GPRC5B, TMEM200A, ZNF521, CENPH, JCHAIN, EMILIN2, ATG10, MLPH, C2, TOMM7, SMC3, MOXD1, CA12, SLC2A14, PRAME, SIT1, DPH5, DPYSL2, SH3BP2, MYL4, IRAG2, SERINC2, SYNGR2, FAM174A, ARHGAP22, SPARC, GNL2, EVI2A, POU2F1, ITGB7, KCNS3, FSCN1, CPVL, TSPAN15, ITM2C, SPOCK1, CPM, BAG2, ICAM2, TGDS, PLIN2, LRRC1, SERPINB2, IKZF1, CARD14, CXCL5, APOM, TYRP1, SHROOM3, VIM, CD248, RBPJ, PHLDA1, GMPR, PPP1CB, PRRG2, OARD1, ARL4C, G0S2, GMFG, TAF1A, PTGS1, KANK1, LDHA, IPO5, SPP1, SEC23A, UAP1, ANPEP, LEF1, ATAD3A, AXL, HBA2, IL17RC, ITM2A, FGA, GAGE5, PTPRF, CAVIN3, EIF5A, EMP3, QDPR, CAVIN1, RCHY1, GNG11, COL6A3, GAS1, LAMP5, KRT10, PLPP7, HLF, KIFC3, YIPF1, SP5, FOLR1, NTS, GATA1, TMEM25, UTS2, RCSD1, ENO1

Column: 10549_2013_2743_MOESM2_ESM.xlsx-HMEC_and_MaSC-Unnamed_4
Caption: Supplementary material 2 (XLSX 1179 kb)
Genes (1316): PLP1, GPD1L, PCOLCE2, CENPK, SLC12A4, SCHIP1, SUSD6, GPC3, AFAP1L2, LIPC, VEZT, LOXL3, ABCG5, SERPINF1, PSTPIP2, PSME4, PRAME, KAT2B, TMEM115, APOH, ATP1A2, MVP, CD247, GDF3, ACADM, NEU4, OARD1, CD8B, FGL1, TXNDC5, UGT2B11, FAM110A, FBXO2, SLC51A, ZEB2, VPS4B, GAMT, TMEM63B, CPVL, TENT5A, HOXB7, LDLRAD4, ATP10D, PDIA2, RFC5, APPBP2, TMEM37, OGDHL, CKS1B, MMP14, CPN1, CNOT12, LSR, IL6R, DCK, ORMDL2, PTPN3, PCP4, IL1A, LIMA1, FBLIM1, LGALS7, DNAJC1, NAB1, MAGEB2, CHPT1, KLF7, UGT2B15, KDM3A, IQCN, SLC49A4, DLK2, MYO6, NUDT1, ACOX2, CD82, TMC8, IL1B, FJX1, TCFL5, FMO5, PDK3, BCAT1, NXN, ALDH1A3, PHLDA3, LGR4, ST6GALNAC1, THBS1, CD38, TNS4, LAMP5, SCNN1A, TP63, GPC1, DSC3, FMC1, PRPS1, TRMT5, CHCHD3, AP2A2, IGFBP1, LIPG, KRT6B, APOC2, LGALS2, CPLX2, FGG, MS4A4A, MT1G, KRT17, AHSG, LHX2, HBZ, POLR2K, CCNA1, COX6B2, MYLIP, CAMK1D, OVOL2, GLI1, HMGN1, PPM1H, LIMK2, ATL1, SYNGR1, SPTSSB, F2, USP18, HIRIP3, SNRPC, ONECUT1, FERMT3, KPNA4, CLGN, MX2, SSC4D, H3-3A, BMP7, ATP2A3, C4A, PPM1D, MEIS2, IRX1, DDR1, SNAI2, KHK, NR1H4, TFCP2L1, H3C2, TNFRSF12A, RAB3GAP2, F8A1, TIMP4, SLC7A3, OSBPL5, MCM2, RAB32, H4C3, LY86, RNF149, LRP10, SPDEF, STK10, NME1, LTBR, SH2D3A, SGPP2, KRT16, TBC1D7, ADRA2C, MGST1, PI4K2A, NPTN, PDP1, ABLIM1, STAG3, MPRIP, DYNC2I2, EXO1, CDK4, ZC3HC1, KIF3C, PMEL, STAR, TGFA, ANXA1, ACTN1, MYO1A, NPC1, NSL1, CEMIP, PMEPA1, PPFIBP1, SPART, ETV4, CD28, SPINT2, AIF1, IL4R, CLNS1A, ADGRV1, TM9SF3, PHLDB2, FMN1, PSMD6, ZBED3, DCPH1, ZNF273, BKGD, TRIM33, MRPL11, APOA1, HSD17B1, FANCL, THUMPD3, SFRP2, PCLAF, GGCT, LCN2, MCL1, LAGE3, CYRIA, PRKAG2, LYZ, GPR19, CTDSPL, GJB5, TOX2, MDFI, CALCR, CGA, LEF1, VGF, TIPARP, LY96, PREX1, PEG3, TCEA3, PACSIN1, FOXA1, PRODH2, FOLR1, CLDN12, SLC7A5, MPP3, SH3BP4, POLR2G, NPTX1, ATP6V0E1, HMGN2, KCNH2, CORO1A, MRPL9, QPCT, FGFR2, FKBP5, KRT7, BLK, CD48, SH3RF2, TRIB2, H3C4, LRP12, ACVR1, FAHD2A, SNAPC5, SYTL2, TINAGL1, COL9A3, SLC1A2, H4C13, RPA2, CRIM1, SLC27A2, CCN5, FGA, SLC2A9, GPER1, SELENOP, RANBP1, GAS6, ACP1, ASH2L, THBD, DCXR, SPINT1, SLF1, TMEM184B, MAGEF1, EXPH5, SYNC, KDM5D, SOD3, SERPINA1, NMRK1, PROC, ACRBP, TVP23B, KANK2, MOB3C, RAB14, THYN1, KANK1, PFKFB4, DSP, ITPKA, EPHB6, TNFRSF10B, AGR2, CASP4, TRIM22, PLA2G12B, GJB1, UBAP1, RPS6KA1, ADRB2, BMAL1, TRPV2, GYG2, GNAS, B3GNT8, CTCFL, P2RY8, ELK3, CDH4, DUSP9, SH3TC1, MYO1B, MTHFS, LRMDA, TFEB, MAPRE2, RASAL2, ATP5MC2, CITED4, BANF1, LTK, S100A4, SEMA3F, SPAG4, TSPAN8, MAGEC2, PRH1, TBL1XR1, CDH13, RERG, DLGAP4, PGC, GAGE5, GTF2F2, SLC20A2, EMP1, ANK1, KCNN4, CD96, FABP1, CRK, UPF3B, DNAJC12, RPS4Y1, SPOCK2, ATP5F1B, LCK, RAD54L, VCX3A, PEA15, TRIM63, THOC7, HPS3, STX7, DLX4, TSPAN9, KLF8, POLR2J, FBXL16, UGT2B7, COL17A1, ADH4, SERPINA5, SLC22A15, TFF3, ACVR2B, ENPP1, ANXA3, UGT2B10, MLC1, F5, UTS2, NQO2, SERPINC1, RAD1, MCM7, S100A14, FEN1, SPG21, PLCXD1, HAS3, HNRNPA3, AFP, S100A2, IGLL1, PLCL2, MB, CLIP4, PTPRF, MAOA, CENPN, PPIH, ZSWIM5, COMMD4, ZYX, CSNK1A1L, MT1X, E2F2, MFAP4, TMEM14B, CXCL2, DIAPH1, ENO3, ACTN4, DNAJB12, RPP25, CD3G, NDUFS3, ANXA8, IFFO1, CARD10, PAGE1, UBC, CEACAM19, ARHGAP4, VCL, GCNT2, MLANA, TRIM37, PEG10, NDUFA5, MCM3, PKP2, LAMC2, ADK, OR51B5, ELAPOR1, ATF7IP2, PPARGC1A, EGLN3, ISG15, ESM1, SHC1, MID2, HHEX, TNFRSF1A, RNF144B, SNF8, TNFRSF17, ISOC1, SUMO2, S100B, COX5A, ALDH2, DSG2, VCX2, ZNF3, MFAP5, ATP5PF, PANX1, NDP, CENPV, DDX3Y, HBA2, IGSF10, TEX2, CAVIN1, IRAG2, NR0B2, ARID3A, MAGEA3, EIF1AY, CDC7, GKAP1, PCBP2, CD5, F10, SULT1A2, IGF2, CDC42EP3, IFNLR1, NPEPL1, NKD1, SNRPG, PRKCB, CHKA, OCA2, GREB1, PROM2, RSPH3, KCTD12, IL17RE, GPC2, TF, PARVA, SLBP, ZNF85, SOWAHC, AGT, ZBED2, CASP9, TANK, F3, SUSD3, PPCDC, ZAP70, GFRA1, ARHGEF5, LARGE2, MINK1, SAE1, TAC3, EXOC8, REPIN1, MNX1, FOXA3, PLXNA1, CD44, IFNGR1, C2CD5, SERINC2, EPO, SNX27, TM4SF5, EGFL7, ITGA2, GJB3, BCAS3, MYBL1, KRT8, CMC2, CTTN, PPP2R3A, U2AF1, ORM2, ITPR3, MARCKSL1, SOX2, GLCCI1, LYL1, SLC7A2, EVL, MYO1E, IRX2, RRAD, MTA3, ROBO3, RPS6KB1, HGD, TCF7, ZNF43, SDCBP2, ALMS1, MAPKBP1, KDM4B, CSNK1A1, CHAF1A, CDH18, MAGEA12, KLK1, DYRK3, CNOT10, RGS12, ASGR1, PPP1R13L, POU2AF1, KLRC1, PHC1, CDK2, BLCAP, CBS, MST1, SNRPB, PLXNB1, EPAS1, PLS3, HOXB9, BAK1, BCAS1, HINT2, IDO1, CDS1, PLK2, EML4, KLF6, DCLK1, KRT14, FABP7, BICD2, MYO1G, ITGA6, WFDC1, CP, SLC25A19, IGSF9, FUT1, CMTM7, MTSS1, NHERF1, SLC66A2, APP, COL16A1, SLC2A3, SPANXA2, APOA2, CALD1, MAP3K20, HPR, N4BP2, QPRT, KLRC4, MET, IRF6, TAF11, PPIL1, AP1S2, MCM8, PPP1CB, CD1B, ZDHHC9, FADS3, TBX2, ESR1, MAT1A, SLC40A1, C17orf75, GPR161, SERPINA11, ARNT2, MYOF, HNRNPA1, ELL2, CRB3, CX3CR1, KLRK1, SELENOS, ITIH3, TMTC1, C1orf116, H2AC17, LIG1, BTG3, ALDOC, RGL4, TMED7, ITGA3, CSAG1, RNF103, GNAI1, TMEM132A, APBB1IP, HBEGF, USP43, DUOX1, MT1H, SAA2, MRPL10, TRAF3IP2, OLFML3, RBPJ, NUP43, RAB33A, MYL4, ARHGAP15, NFE2, RHCE, CA14, PLXNB2, EXT2, PPDPFL, AGTRAP, YBX2, TMBIM1, CKAP4, YEATS4, WBP11, GMFG, SLC16A2, RHAG, CD69, RPL15, SH2D1A, FGD3, DSG3, RAB18, CPS1, RORB, MAGEA2, STMN1, TLR2, EZH2, MEA1, TYR, KRT18, NPY1R, IER3, C2, KIF26A, ARTN, MYBL2, SERPIND1, PRKD3, CLN5, ASF1B, BCOR, TXN2, IRF4, JCHAIN, TES, SECISBP2, PPP2R3C, NTF4, PDZK1, CTSZ, AMOTL2, PAGE5, DSN1, ATP11A, BST2, WT1, MAGEA6, RFC4, TTYH1, CRLF1, IGF2BP1, SLC13A5, KEL, MAF, CYFIP2, KLF5, MORC4, BNC1, GALNT3, PSIP1, ZNF92, UCHL3, MIA2, FAS, COX6C, KCNK1, MYRF, A1CF, UBE2H, ENPP3, NINJ2, IQGAP2, MSH2, BATF, PPP1R14C, CRYAB, NECTIN1, TMEM74B, SHROOM3, CDC50A, SLC24A3, SERPINA7, CD33, PTPRE, CES1, MTM1, CLDN10, PDLIM5, NXF3, RHOBTB3, PREP, CCDC6, JAK2, LAMB3, TDRD9, ARK2N, HAS2, SLC39A13, SIX6, DCT, CAPG, RRAS2, FCGBP, PAQR8, MPZL1, SPTLC1, HPN, LIN7A, PITPNB, ITGB6, HBG1, MPI, VRTN, GON7, ADIRF, CDT1, ZBTB4, PKP3, PRNP, HBE1, ACSM3, ARHGAP9, NRN1, ASB9, APOC1, TRIP6, BMP4, KRT5, SELENOO, CDH3, RGN, H1-4, MAGEA4, ENO2, UBTD1, NUDT8, MYL6B, CLIP1, CR2, ZNF429, CA9, FEM1B, FA2H, SERPINB9, DUSP7, CADM1, ASRGL1, SFRP1, TRIM35, GATA2, AMBP, EPS8L2, FHL2, STRBP, RNASEH2C, FAM78A, PKIA, NONO, LIPE, MTX2, RHOH, CACUL1, LAPTM5, TNFRSF10A, ANXA2, OSMR, THBS2, ELOVL1, EVI2A, SLC2A14, CDC45, EFEMP1, CDKN1A, CDCP1, GADD45GIP1, ADGRE1, CD53, TACSTD2, HOXA9, REEP6, STRADB, AMOTL1, EHD4, STIM1, ZNF107, GLRX5, SP5, PPP1R12A, CASP1, HACD2, GPR87, FBXO5, DCAF11, PML, PTPN14, HEY1, CXCR4, LIN28A, TNFRSF11B, RGS5, GATA3, RPA3, PI3, PITRM1, RFTN1, CCNE2, MBD1, SAA1, SAMD11, PCSK1, LEAP2, PBX1, GFI1, REEP3, HOXA13, SPANXB1, GALM, UBE2D1, PCOLCE, HAUS1, SELENOM, NPC2, DOK6, TOR1AIP1, CFD, KLK8, NREP, SIT1, TICAM1, COLEC12, RTKN, HCLS1, ECI1, PAXIP1, PAK6, NAIP, MAD2L2, SOAT2, KHDRBS1, CAV2, EEF1A2, TNNI3, MOB3B, TAF4, CAPN2, PODXL, SPTA1, MAN1C1, ETHE1, CSGALNACT2, CD52, IL17RA, TSHZ3, CAMKK2, FTL, BCL2A1, ELMO3, SEC14L2, LSM4, SCCPDH, KIAA1217, CYFIP1, CFDP1, H4C14, CD3D, ZNF486, TTR, C4BPA, POU5F1, PRSS2, MAGEA1, CCR1, BLOC1S1, DGCR2, RYK, SALL4, GAS2, EPHA2, PAICS, S100A16, BLMH, UXS1, KIF22, CARD19, RAD51C, NCKAP1L, DUT, SLC35F3, GNPDA2, SDC4, MFN2, MTMR9, TAF6, MT2A, VAMP7, PAH, KCTD10, TOX, CYTIP, SFN, ERF, CPB2, MARCKS, IGDCC3, GCHFR, IPO13, SLMAP, PDCD6, APOB, MYH9, COCH, HLF, CXCL1, NR2F2, LDLR, SLC35F6, ENTPD2, HOXB13, MAP3K6, FSTL3, CREB3L4, SIDT1, LSM5, RNASET2, VAV1, VIL1, POU2F1, ZNF385A, PABPN1, CTBP2, TYRP1, THAP12, APOC3, E2F1, HTATSF1, SRC, ACTR1A, GATA1, MPP1, HNMT, SLC31A2, UQCRH, SAT1, PDLIM4, USP13, CBLC, MT1E, PRRG1, HMBS, H3C1, GMNN, IRX4, JUP, ARHGDIB, PMF1, CABLES1, DPEP1, TJP1, FBP1, CDKN2C, PRIM1, RHBDF2, SAMD8, KRT15, THAP7, HP, KNTC1, UQCC2, FGFR4, B3GNT5, DSE, RCBTB2, CYBB, NDEL1, HNRNPH3, FGFBP3, CENPM, C9orf78, KDM6A, TRIM29, BDKRB2, ARHGEF28, ST3GAL6, C5, CTTNBP2, SEMA3C, NDUFB11, APOM, SAP30, GDA, LRRC17, MCM4, ATP2A2, DDC, AGMAT, ANP32A, STK3, NTS, SGPL1, ZNRF1, ALOX15B, PTPN12, NOSTRIN, KLRC3, ADA, SALL2, RAB11FIP4, LAMP1, SLC12A3, KIAA1191, LOXL1, DAB2IP, FTCD, ID2, RNF217, PRSS8, NR1H3, PDE3A, HBA1, SIX1, LAMA3, SLC30A7, TAP1, SCG2, DPPA4, THSD1, CGRRF1, PTPRC, POLA2, PLAC8, GALNT18, CRIP1, CSNK2B, DEK, ITGB1, H4C5, ANKLE2, ITIH2, KLHDC2, ZCCHC9, BAG3, SELENBP1, RARRES2, DHRS2, PDLIM1, CTSG, SAMSN1, PLSCR3, ZNF493, PIM2, KRT6A, PLA2G4D, PRSS21, PDZK1IP1, NLRP7, CSTA, LRRC8A, POLR2F, PTGES, NCKAP1, EHD2, PCNA, PROSER2, HSD17B11, KLK5, TUBD1, KRT6C, CRABP1, ABCC6, ITGB4, GP1BB, ALS2CL, FXYD2, BTBD10, SLC4A3, DNTT, ADGRF1, SIRPA, IL2RG, SCAMP5, CST6, PARP16, ALAS2, NFE2L1, PIERCE1, NRBF2, DLK1, SLC75A1, PTPRH, ARHGAP5, NDUFAB1, AGR3, PIEZO2, STS, SGK3, CD59, HBD, PTH1R, BLM, SLC7A1, CLMN, DERL3, SERPINA6, GPRC5B, BLOC1S2, EFNB1, JAG1, FABP3, COLGALT2, SQOR, LAD1, NARF, PARD6G, LCE1C, PLXNA2, CTNND2, TNFAIP1, NFATC3, RHBG, TENT5B, BCHE, KIF1C, POLR3K, KCTD1, C4BPB, NR2F1, ICE2, SERPINB5, ARL4D, ITPKC, PLAU, NRG1, MMD, HSH2D, GRAMD2B, DNMT3B, PIPOX, PARD6A, FOXM1, AJAP1, NANOG, SLK, PFDN4, H3C7, RNF5, DMKN, CENPQ, MITF, CREB3, TFF1, HIP1R, ADGRG1, DHFR, ADGRE3, ICAM3, CDH2, RIN2, ACSS1, KDSR, KIAA0040, SELENOH, ALDH1A1, MYB, MGAT1, C1QTNF3, PLK3, CTNND1, JAKMIP1, LTBP2, H2BC12, GALNT14, RNASEH2A, CITED1, S100A9, TRIM24, LAT, GBP1, HEMGN, FUT8, PGK1, CYP27B1, SLC16A4, ARHGAP8, CHMP4C, RBP4, BEX1, KCNQ2, NETO2, GSE1, PDIK1L, PLEKHA1, HCFC1R1, JAG2, SLC3A2, PTGFRN, MAGEC1, DCDC2, PASD1, ITGB7, RAD51AP1, VKORC1, PTPN21, FSD1, MRPL46, EXT1, CBX5, HLTF, ALB, GPR160, SPANXC, ZFYVE27, ORM1, ZNF117, FAM120AOS, HAVCR2, LRIG3, H1-2, FOXF2, TMEM258, KLHL6, MAL, IKZF1, EGFR, B4GALT1, HERC5, MPZL2, MGAT5B, H4C9, SCUBE2, ASGR2, CD1A, GABRB1, PVALB, MRPL34, SMN1

Column: 10549_2013_2743_MOESM2_ESM.xlsx-Claudin-low_and_Stromal-Unnamed_4
Caption: Supplementary material 2 (XLSX 1179 kb)
Genes (1110): BRCA1, SALL4, HEY1, LCOR, CPVL, KDM2B, LAD1, SLC31A2, TMBIM1, ZNF85, AGMAT, FOXA3, LAT, SPAG5, MLC1, TRAT1, NKD1, RAB17, KCNH2, PEX1, ERAP2, HBA2, BEX1, SNX10, SAMSN1, MYRF, SUSD3, TTR, ENO2, RCN1, GATA1, LCP1, C10orf95, EIF1AY, CLGN, FGD3, RHBG, RGN, S100P, A1CF, GAPDH, FUCA1, TRIM74, KRT8, TNS4, SYTL2, PTPRZ1, CELA3A, HAVCR2, APOB, NR0B2, CDK2, HIRIP3, CCNG1, ELL3, SOAT1, PAQR6, CEACAM1, FZD5, RND3, USP44, MMP15, BTK, GGCT, RNASE6, CD1B, KIRREL1, SINHCAF, FCGR2A, S100A14, SERPINA7, TYR, ITGB7, LDLRAD4, LIMK1, GALM, ANXA9, ADNP, HIBADH, RAB33B, HSD11B2, KAT2A, KLF1, MSC, ACBD3, EXT1, C8A, FABP7, ADGRV1, PRKAG2, MRPS18B, DNAL1, IQGAP2, PGK1, MYL4, OSER1, CD52, ALDH4A1, MEX3D, USP32, TRIB2, RHOBTB3, FGB, EIF5A2, SRSF5, NXF3, MAGEA6, MB, LUC7L3, FUS, CA5A, APP, IRAG2, ATIC, QPCT, SYK, MAGEC2, CLDN3, STAM2, JAKMIP1, DAPP1, BPNT1, AIF1, SPDEF, RFC5, G6PC1, RHAG, YEATS4, DSP, SOX10, CGA, PCSK6, NR1H4, PIK3C2B, PLA2G12B, KCNQ2, CR1L, CD53, AIF1L, DENND1C, CELA3B, PERP, CAPS, SCHIP1, RPS6KB1, RNF115, YTHDF3, CEACAM6, CLDN11, MPI, ZNF589, UGT2B17, SLC39A6, SLA, TAC3, SULT2A1, KDM1A, FBXO32, CDK5RAP2, CTCFL, ARL8B, ABL2, RO60, PRSS2, DNMT3B, POU5F1, ZFP91, STK32C, ATP6V0E1, SLC6A14, LHFPL6, CHGB, ABCG5, AJAP1, ST6GALNAC2, P2RY8, PDP1, GYPA, DERL3, NOL3, MS4A3, HGD, A2M, REEP6, NEU4, THAP4, ACSM3, PRKD3, CD3G, DSCAM, NARF, CDH24, STS, ELAPOR1, MYO19, EMD, ADAM19, ICAM2, MST1, PHC1, FXYD2, ABCG2, CD1A, SEC63, PML, UPP1, PROCA1, NEFH, ORM1, TRIM15, ACVR1, KRT19, KYNU, SLC16A10, SSC4D, SPINK5, NCKAP1L, HMGB2, MYCN, ORM2, GRAP2, HAUS4, CEACAM5, TAOK1, MGST2, ZAP70, KCNK5, AAAS, BMP5, GP9, MCOLN1, UGT2B11, SFI1, CDC50A, UGT2B15, SLC66A1, ASS1, KRT18, MRTFA, PPDPFL, TNFRSF17, SIX6, TTC39A, MTA3, FOSL1, SLC35E4, PNN, GDA, PEA15, DQX1, IDH1, ENPP3, EML4, TRIM33, BAAT, BIN1, MYNN, CD33, F11R, CDK5RAP3, PKIA, MOCOS, LIG1, ZNF426, ITGA4, EPPK1, CRLF1, SALL2, CSGALNACT2, PYCARD, ALAS1, MGAT1, CADM1, ADGRE2, DDX11, PTPRN2, GLCCI1, TRPV2, TUBD1, FRAS1, COG4, PUM3, STK10, CCR1, DECR2, ZNF354B, IFNGR1, DHRS2, VIL1, DLGAP4, DMTN, CP, DAPK3, PSPN, CPN1, SPANXA2, NKIRAS1, VCL, XRCC1, TENT2, ATP10D, CDT1, ADTRP, GAGE5, SLC35F6, RAB11FIP4, GPC2, TRIM35, MEF2D, SMARCD2, C6orf141, B3GAT1, CTTNBP2, RBM3, PHKA2, PAH, PKIB, HBD, MSH5, PFKFB4, LCK, ITGB1BP2, FXYD3, RAB18, ITIH3, CHMP4A, LGALS2, BSPRY, IL17RA, AQP10, LCP2, TARBP1, RAB15, PIK3CG, CD200, NADSYN1, FDXR, FBXL16, CACUL1, OFD1, POLA2, MANBAL, COQ8A, LIN28A, LIPC, ZNF429, PASD1, TRIM63, KMT5C, BCL10, GLUD1, ABCC2, SNX5, XIAP, HP, RPLP0, LYZ, STXBP5L, F11, C1QTNF3, SOX17, PSMC3IP, ASB1, CELSR2, SPAG4, HBA1, ADAM23, SLC9A3, PPM1D, PTPRC, EVL, KLRK1, SLC25A22, FOLR1, SNCA, C5, C4BPA, PDE2A, KIF24, SQSTM1, FOXS1, DARS1, ZNF576, HAUS1, OAT, TFF3, CD96, ESR1, IGFBP1, KRT10, BTBD16, ARPP21, CHD8, GNAI1, YLPM1, RPS6KA3, JCHAIN, PPP1R3E, NR1I2, CPS1, FA2H, SCUBE2, ALDH5A1, ECI1, DDX3Y, ZEB1, WBP1, LYNX1, TYRP1, NKX2-3, OCA2, KEL, CHD7, CYP3A5, CREB3L4, FGFBP3, MAGEA3, BCL11A, KARS1, SERPINA6, ANKRD23, SPANXC, UBE4A, BIN2, FAM3B, NCOA3, CA9, UNC93A, MARCKS, CCN1, CD8B, SGCB, DHFR, CD24, SLC25A39, CD69, UGT2B7, NFKBIB, ZNF138, RRAGC, ERF, PPM1H, ZNF207, LENG1, MAPK4, ABTB3, PCSK9, RAD51C, NRN1, CYP2W1, SCG3, SERPINF2, ACVR1B, KNTC1, TM2D2, PRSS23, AMBP, ZNF502, CSNK1A1L, SOCS5, ADA, ITGB1, CALCR, ATP5MC2, NANOG, EPCAM, ONECUT1, ACVR2B, IGBP1, SOAT2, SMC1A, TM4SF5, FTCD, FCSK, EPHB6, MEMO1, UBTD1, RHCE, MS4A4A, CD28, ZDHHC23, COX6C, SLAIN2, ITPR2, CXXC4, NID2, TMEM37, RNF26, QPRT, KLK11, TNNI2, MOXD1, LYL1, RHOH, CPB2, S100B, IMP4, ALAS2, SLC51A, ABAT, CD6, ASGR1, AQP3, C4BPB, ATM, SLC30A10, CPLX2, PCBP2, PLP1, KLHL6, ANXA1, BATF, PLEKHB1, SACK1A, LCE1D, RIGI, PRKCB, HOXB9, FLI1, PCP4, ANK3, SULF2, CORO1A, TESMIN, NDST4, ST6GALNAC1, TMC6, MPP1, ITGB2, HPN, CRABP1, TDRD9, C17orf75, SSBP3, FMO5, PGC, CATSPER2, FGF19, ATP6V0C, OSBPL9, THOC7, NDST1, SYTL1, PYM1, EGFL7, FANCC, SLC30A7, SMARCA4, PDE8B, PUDP, HYAL1, HNRNPA2B1, FGA, RAB38, FCGBP, CHAF1A, VRTN, RHOQ, FANCL, NFE2, CHRNA9, RCBTB2, SIDT1, ALB, LRG1, ERBB3, RNASET2, GAP43, NSL1, PVALB, ALDOC, TRMT5, CHMP4B, DDB2, IMPDH2, ARHGAP1, ZIC3, HHEX, HOOK1, NCK1, UGT2B10, TCERG1L, CYBA, PIDD1, GAS2, GREB1, PDZD7, AGR2, CTIF, KLRC1, KPNA4, MAL, MRPS27, C2CD5, SOX2, F2, TFEB, TBC1D1, MISP, SPRED1, CCN5, NUP214, FGFR3, EXT2, SOX5, CDH7, ITIH2, MAOB, TNFRSF12A, MAP7, NHERF1, CYP19A1, RAB35, TF, CTNND2, HSD17B8, CHTF18, CBX5, EIF4B, GMFG, CRIPTO, ACY1, F5, IGLL1, DDX25, HSD17B2, KIF22, EEF1A2, LTBR, ATP6V1C1, APOC3, NPL, ST14, RBP4, ITPKA, ANP32A, HMGA2, LRBA, ETV4, MYADM, BCAS3, NMU, LMO4, MLANA, ACP1, GPX2, SPTA1, RGL4, TSPAN7, MATN3, CHD1L, AFP, NES, ARK2N, COCH, IGF2BP1, QTMAN, CYP2F1, KIZ, CD247, HBZ, CYTIP, ABCA7, FANCA, THAP12, NDUFB11, APOA1, RHD, DLX4, CLIP1, PEG3, ASAP1, APOA2, ETFB, NSG1, MYB, IQCN, FUT6, TSEN54, PCCA, VAV1, PLEKHJ1, CORO2A, NFIB, ASRGL1, SH2D1A, FKBP1B, GALK2, SULT1A1, GDF15, SAR1A, SLC39A13, DCAF11, NINJ2, TUBA8, KLRC3, KLHDC2, WT1, ZNF107, ELF4, TST, CBFA2T3, TSHZ3, GP1BB, SERPINA5, OGFRL1, CD38, PLCB1, ARHGEF25, ACRBP, UBE2D1, CDR2L, FAM78A, SELENOP, SELPLG, HSPH1, SEMA3B, PALMD, LCN15, MYO1G, PSD4, CTSG, FBP1, PRMT6, APOM, HBE1, TP53RK, CAPN2, APOC1, CLNS1A, TERT, ERP29, PRKDC, GPR160, HPD, TRIM24, FCHO1, SPMIP5, B3GNT6, NUP43, HNF1A, MAT1A, RHPN1, MYO5C, FOXA1, PAN2, HMGN1, POLR3E, NAT8, ISOC1, B3GNT3, SERPINA1, TNFRSF11B, ARHGAP15, GATA3, AMT, EEF1G, MAP3K14, TPD52L1, MCM6, KDM3A, DPPA4, ATF7IP2, MSMB, GPC3, DPEP1, LRRC17, CBS, DNMT3A, TMC8, XK, SYT13, ADSS1, RUFY2, COL9A3, PRPSAP2, CX3CR1, SPINT2, MYLK2, IGSF1, HPS3, ESM1, TM7SF2, GABRB1, SULT1A2, MARVELD2, LTA4H, ICA1, MAL2, SERPINA11, KLK12, NEUROG3, PTPN21, MMD, PLEKHA3, MAF, LY86, MAGEA2, STAR, MAGEC1, LCT, ASGR2, RPS4Y1, ZBED3, LDHD, ZNRF1, TRAF3IP3, PROM1, DNTT, HNMT, PPDPF, BAG3, KCNK6, MOB1A, PODXL, HOXB8, VSNL1, TCF7, MPZL1, SYT6, AHSG, APOH, ARID3A, HBG1, LAPTM5, CD5, SLC25A51, ST6GAL1, ASB9, LAT2, ITGAL, PARP16, MFNG, MRPL16, AGR3, COLEC12, SLC37A4, BRI3, POLD1, SLC13A5, MRPS25, NLRP7, RAB25, CARHSP1, ATP5F1B, STAG3, HSH2D, CT55, GLDC, WWTR1, SIT1, KLRC4, GSE1, CARD19, KHDC4, NOSTRIN, CLPX, LEF1, GDF3, PHKB, WNK4, ABCA12, ETF1, FOXD3, APPBP2, LLGL2, LRP12, LEFTY2, ZNF430, IGDCC3, CD1E, SPEG, MAP2K6, SETDB1, HOXA13, SAA4, THYN1, POU2AF1, ARHGDIB, CYFIP2, SP5, SLC38A5, TSPAN8, ATRAID, SPP1, RPL29, SH3BP2, TICAM1, HLF, ABCC6, IPO7, SMN1, GNPDA2, ZNF71, RPL7A, SERPINC1, OARD1, TMED7, SLC52A1, PDIA2, C2orf15, FGFR4, TAF11, CSAG1, NRP1, PTGS1, GFRA1, ZMYND8, LRPPRC, BLOC1S1, NPTX1, SLCO2B1, NFATC3, SLC27A2, PACSIN1, APOBR, TOMM20, CCR9, CDH1, C14orf93, IKZF1, RELB, UTS2, TRRAP, NPC2, GINS4, ARID3B, MLF1, PRKCQ, LAMP5, SERPINA4, XRRA1, ZMYND11, CTSH, ETAA1, BLVRA, ADH4, CLC, TAP1, MEF2A, SMPD3, CA14, OR51B5, MACROD1, ANKK1, RMC1, ZNF100, SURF1, BLMH, RUSC2, PRPSAP1, PRSS21, FGG, LETMD1, POLE, FAM13A, ZSWIM5, MCM3, RNF44, GPER1, TFF1, MAST2, HNRNPA1, SERPIND1, ARHGAP9, SMC3, ARHGAP4, SORL1, NET1, MAGEA12, DEF6, TOX, PLCXD1, GPR161, CDK20, BCOR, HAMP, HPR, FOXA2, SCML1, PRSS1, NPEPL1, LHX6, HEMGN, TMPRSS3, CD3D, KHK, LEAP2, PDZK1, UBQLN1, FABP1, CRK, KDM5D, DCDC2, GLS2, BCL11B, GCHFR, PROC, BLK, APAF1, POLG2, VCX3A, MYL9, CD1C, TCL1B, TIMELESS, CYP26A1, CRIPTO3, FBXO30, ORC6, NPY1R, PPP1R18, HAGH, GFI1, SLF1, KRT5, TRIM37, PSMD6, PRODH2, COL17A1, MYL7, NTS, SLC12A3, RPAP1, EPO, HMBS, AK7, PIEZO2, MMAB, CES1, VASP, IFIT5, FBXW11, DUT, FGL1, OSBP2, PMEL, AGT, TTYH1, SNRPA, APOC2, RDX, UBE2H, KIF5B, SLC7A3, RORB, PXDC1, PIGZ, CCR2, NAIP, ST3GAL6, CXCR4, MPP7, MYO1B, CASP9, CLDN10, CTBP2, ELP1, RASAL2, HADHA, CYBB, TNNI3, MAP3K20, SAMD8, CGAS, CD48, GNG12, BLVRB, SMU1, PKM, CBX6, SPTSSB, FYB1, PEG10, HBQ1, SMOC1, NPDC1, PRAME, ZNF3, AREG, MRPL10, SNRNP200, TOP2A, BCAS1, MUC1, PDE4A, DLK1, YME1L1, STX2, HCLS1, DCT, DNAJC12, CAPN9, CXXC5, MTF1, ABCB1, PIM2, RPL15, ASCL2, DUSP9, SP3, SPART, TTL, DDC, POLR2G, IGSF10, NOCT, IL2RG, ENO3, CYP24A1
